Paper: PMC11539072
Source: Rummagene, which extracts columns of genes from supplementary tables. Genes are given as human symbols even where the study used another organism, and not in the table's order.

Column: mmc1.docx-1-Gene_1
Genes (7): BAX, BCL2, CASP3, CORT, PECAM1, PTGS2, VEGFA
